Source: Rummagene, which extracts columns of genes from supplementary tables. Genes are given as human symbols even where the study used another organism, and not in the table's order.

Genes (8): CDKN2A, CDKN2B, CHEK2, DENND1A, FANCG, FANCI, GNAS, PDE11A
Column: fimmu-16-1541209.nxml-Table_1-Gene_symbol

Genes (92): AIP, ALK, ARID1A, ASXL1, ATRX, B2M, BAX, BCR, BRCA1, BTK, CDA, CDK4, CDKN1C, CEP57, CIC, CRKL, CUL3, CYP2A13, CYP2C9, DAXX, DICER1, EML4, EPCAM, ERBB3, ERCC3, ETV1, EXT1, FANCC, FANCI, FEV, FGFR4, FLT4, FOXP1, GATA3, GNAQ, GRM3, GSTT1, HEY1, HNF1B, IFNA6, IFNGR2, IL7R, JAK2, KLLN, KRAS, LYN, MAP3K1, MDM2, MEN1, MLH3, MSH2, MUTYH, MYCN, NCOA2, NFE2L2, NOTCH3, NRG1, NTRK3, PALB2, PAX3, PDK1, PIK3CA, PLAG1, POLD1, PPARD, PREX2, PRKDC, PTEN, RAC1, RAD51C, RARG, RELN, RNF43, RUNX1T1, SDHC, SF3B1, SMAD2, SMARCB1, SPOP, SRSF2, SSX4, SUFU, TAP2, TET2, TMPRSS2, TNFSF11, TPMT, TTF1, UGT1A1, WAS, XRCC2, ZNF703
Column: Table1.docx-0-ABCB1_MDR1

Genes (90): AKT1, ARID1B, ATF1, AURKA, BAD, BCL2, BIRC3, BRCA2, BUB1B, CCND1, CDC73, CDK6, CDKN2A, CHD4, CITED2, CSF1R, CUX1, CYP2A6, CYP2D6, DDIT3, DLL3, DUSP2, EPHA2, ERBB4, ERCC4, ETV4, EXT2, FANCD2, FANCL, FGF19, FH, FOXA1, FRG1, GATA4, GNAS, GRM8, HGF, HOXB13, IFNB1, IGF1R, INPP4B, JAK3, KEAP1, LHCGR, LZTR1, MAP3K4, MDM4, MET, MLLT1, MSH6, MYD88, MYH9, NCOR1, NFKBIA, NPM1, NSD1, NUTM1, PALLD, PAX5, PDE11A, PGR, PIK3CD, PLCB4, POLD3, PPM1D, PRF1, PTK2, RAC3, RAD51D, RASGEF1A, RET, ROS1, SBDS, SDHD, SGK1, SMAD3, SMO, SPRED1, SRY, STAG2, SUZ12, TEK, TFE3, TNFAIP3, TOP1, TSC1, TUBB3, VAMP2, WRN, YAP1
Column: Table1.docx-0-ABCC2_MRP2

Genes (90): AKT2, APC, ARID2, ATIC, AURKB, BAK1, BLM, BRD4, CASP8, CCNE1, CDH1, CDK8, CDKN2B, CHD8, COL1A1, CTCF, CXCR4, CYP2A7, CYP3A4, DDR2, DNMT3A, EED, EP300, EPHA3, ERCC5, ETV5, EZH2, FANCE, FANCM, FGFR1, FLCN, FOXL2, FUS, GATA6, GREB1, GSTM1, HLA-A, HRAS, IFNE, IGF2, IRF2, JARID2, KIF1B, KMT2B, LMO1, MAX, MECOM, MGMT, MLLT3, MTAP, MYBL1, NAB2, NF1, NKX2-1, NQO1, NTHL1, NUTM2A, PARP1, PAX7, PDGFB, PHF1, PIK3R1, PLK1, POLE, PPP2R1A, PRKACA, PRSS1, PTPN11, RAD50, RAD54L, RB1, RHBDF2, RPTOR, SDC4, SKP2, SMAD4, SOCS1, SPRY4, SS18, STAT3, TACC3, TEKT4, TGFBR2, TNFRSF11A, TOP2A, TSC2, TYMS, VEGFA, XPA, YWHAE
Column: Table1.docx-0-ADGRB3_BAI3

Genes (91): AKT3, AR, ARID5B, ATM, AXIN2, BAP1, BCOR, BMPR1A, BRIP1, CBL, CDK10, CDKN1A, CDKN2C, CHEK1, CREB1, CTLA4, CYLD, CYP2B6, CYP3A5, DENND1A, DOT1L, EGFR, EPAS1, EPHA5, ERCC1, ERG, ETV6, EZR, FANCF, FAT1, FGFR2, FOXO1, GATA1, GLI1, GREM1, GSTM4, HDAC2, HMGA2, IDH1, IFNG, IKBKE, IRX2, JUN, KIT, KMT2C, LRP1, MC1R, MED12, MITF, MPL, MTHFR, MYC, NAT1, NF2, NOTCH1, NR4A3, NTRK1, NUTM2B, PARP2, PBRM1, PDGFRA, PHOX2B, PIK3R2, PMS1, POLH, PPP2R2A, PRKAR1A, PRSS3, PTPN13, RAD51, RAF1, RECQL4, RHOA, RRM1, SDHA, SETBP1, SLC34A2, SMAD7, SOS1, SRC, SSX1, STK11, TAF15, THADA, TNFRSF14, TP53, TSHR, U2AF1, VGLL2, XPC, ZC3H7B
Column: Table1.docx-0-ADH1B

Genes (90): ALDH2, ARAF, ASCL4, ATR, AXL, BARD1, BCORL1, BRAF, BTG2, CBLB, CD74, CDK12, CDKN1B, CEBPA, CHEK2, CREBBP, CTNNB1, CYP19A1, CYP2C19, CYSLTR2, DHFR, DPYD, EIF1AX, EPC1, ERCC2, ESR1, EWSR1, FANCA, FANCG, FBXW7, FGFR3, FLT3, FOXO4, GATA2, GNA11, GRIN2A, GSTP1, HDAC9, HNF1A, IDH2, IFNGR1, IKZF1, JAK1, KDM5A, KITLG, LRP1B, MAP2K4, MCL1, MEF2B, MLH1, MTOR, NBN, NFATC2, NOTCH2, NRAS, NTRK2, PAK3, PATZ1, PDGFRB, PIK3C3, PKHD1, PMS2, POT1, PRDM1, PRKCI, PTCH1, QKI, RAD51B, RARA, RELA, RICTOR, RUNX1, SDHB, SETD2, SLC3A2, SMARCA4, SOX2, SRF, SSX2, STMN1, TAP1, TERT, TMEM127, TNFRSF19, TP63, TSPAN31, VHL, WT1, XRCC1, ZNF217
Column: Table1.docx-0-AFDN_MLLT4

Genes (19): BCOR, BRCA1, CD74, CITED2, EML4, ETV1, FEV, FOXO4, H3-3B, MYC, NOTCH2, NTRK2, PATZ1, PDGFRB, RARA, RUNX1, SS18, TAF15, WT1
Column: Table1.docx-1-AKT2

Genes (20): BCORL1, BRCA2, CDK12, COL1A1, EPC1, ETV4, FGFR1, FUS, HEY1, LRP1, NAB2, NPM1, NTRK3, PAX3, PHF1, RELA, RUNX1T1, SSX1, TFE3, YAP1
Column: Table1.docx-1-ALK

Genes (19): BCR, BRD4, CDK4, CREB1, ETV6, FGFR2, GLI1, IRX2, MET, NCOA2, NR4A3, NUTM1, PAX7, PRKACA, RELN, SDC4, SSX2, TMPRSS2, YWHAE
Column: Table1.docx-1-ATF1

Genes (20): BIRC3, CCND1, CDKN2A, DDIT3, ERBB3, EWSR1, FGFR3, GREB1, JAK2, MTAP, NFATC2, NRG1, NUTM2A, PDGFB, RAD50, RET, SLC34A2, SSX4, TP53, ZC3H7B
Column: Table1.docx-1-AXL

Genes (18): BRAF, CIC, EGFR, ERG, EZR, FOXO1, H3-3A, KIT, MYBL1, NOTCH1, NTRK1, NUTM2B, PDGFRA, RAF1, ROS1, SRF, TACC3, VGLL2
Column: Table1.docx-1-BCL2

Genes (19): APC, BMPR1A, CDH1, CDKN2B, EGFR, FGF19, HGF, IL7R, MGMT, MUTYH, NOTCH2, PDGFRB, PTEN, RRM1, SMAD4, STK11, TOP2A, TTF1, ZNF703
Column: Table1.docx-2-ABCB1_MDR1

Genes (20): AR, BRAF, CDK12, CRKL, EPCAM, FGFR1, FLT3, HMGA2, JAK1, MCL1, MLH1, MYC, NRAS, PIK3CA, PTK2, SDHA, SMARCB1, STMN1, TP53, TUBB3
Column: Table1.docx-2-AKT1

Genes (18): AURKB, CCND1, CDK4, CSF1R, FGFR2, FLT4, HRAS, KIT, MDM2, MSH2, MYCN, NTRK1, PMS2, RB1, SDHB, SMO, TSC1, VEGFA
Column: Table1.docx-2-AKT2

Genes (19): AXL, CCNE1, CDK6, DDR2, ERBB3, FGFR3, GLI1, IGF1R, KRAS, MDM4, MSH6, NF1, POLD1, RET, SDHC, SOX2, TERT, TSC2, VHL
Column: Table1.docx-2-AKT3

Genes (18): BCL2, CDKN2A, DLL3, ESR1, FGFR4, GNAS, IGF2, MET, MTOR, NKX2-1, PDGFRA, POLE, RICTOR, SDHD, SRC, TOP1, TSPAN31, ZNF217
Column: Table1.docx-2-ALK

Paper: PMC12098334
